Paper: PMC9996679
Source: Rummagene, which extracts columns of genes from supplementary tables. Genes are given as human symbols even where the study used another organism, and not in the table's order.

Column: Supplementary_Data2.xlsx-Table_S1-Unnamed_3
Caption: p53, DNA damage, cell cycle, apoptosis, and HIF pathways are involved in AG treatment (**Table SI**)  Supporting Data
Genes (134): ABCC4, ACTA2, ADH7, ANKRD1, ATF2, BAX, BCL2, BHMT, BID, BIRC5, BLVRB, CASP3, CASP8, CASP9, CAT, CBR1, CBR3, CCL2, CCN2, CCNA2, CCND1, CCNE1, CDH1, CDH17, CDH2, CDK2, CDK4, CDKN1A, CEBPA, CEBPB, CES3, CISH, CNN2, COL1A1, COL1A2, COL3A1, CRCT1, CXCL13, CXCL2, CXCL8, CYP17A1, CYP1A1, CYP1A2, CYP1B1, CYP2C9, CYP3A4, CYP8B1, DDC, DUSP10, EDN1, EGLN1, EGLN3, EID3, ELANE, EZH2, FAS, FASLG, FASN, FLT1, FN1, FOS, GCLC, GCLM, GPT, GSK3B, GSR, GSTM2, GSTM3, GSTM4, HDAC1, HIF1A, HMOX1, HP, HPGD, IKBKE, IL6, JUN, KDR, KEAP1, KRT5, MAP2K4, MAP2K6, MAP2K7, MAP3K5, MAPK1, MAPK3, MMP2, MMP7, MMP9, MPO, MTA1, MYO18B, NECAB1, NFE2L2, NGB, NQO1, PCNA, PDZRN3, PECAM1, PHOSPHO1, PLSCR1, POR, PPARG, PTGR1, RAF1, RB1, S100A4, SCD, SERPINA7, SLC1A4, SLC7A11, SMAD2, SMAD3, SOD1, SPP1, SQSTM1, SRXN1, STAT3, STEAP4, STH, TAS2R50, TDO2, TGFB1, THBS1, TIMP1, TMPRSS11F, TNF, TP53, UGT1A6, VCAM1, VEGFA, VIL1, VIM, XIAP
